Source: Rummagene, which extracts columns of genes from supplementary tables. Genes are given as human symbols even where the study used another organism, and not in the table's order.

Genes (6): FMO5 CYP17A1 TNFAIP2 ANKRD12 ADCK5 ANG
Column: acel0013-0193-sd1.docx-4-Unnamed_0
Caption: the lifespan of both SIRT1+/− and SIRT1+/+ mice by 51% (Fig. 1A and Table **S1**)  Fig. S1 Parametric analysis of gene-set enrichment (PAGE) was performed on microarray data from SIRT1+/+, SIRT1+/− and SIRT1−/− mice fed ad libitum (AL) or subjected to 40% CR.Fig. S2 Genes affected by CR in a SIRT1 gene-dose dependent manner. (A) IRS2 GCK, and MUP1 mRNA levels were measured by RT-qPCR in liver homogenates from ad libitum (AL) and 40% CR-fed SIRT1+/+, SIRT1+/− and SIRT1−/− mice. n = 3 for all groups (*p < 0.05 compared to SIRT1+/+).Table S1 Numbers and survival characteristics of SIRT1+/+, SIRT1+/− and SIRT1−/− ad libitum (AL) and calorie-restricted (CR) mice.Table S2 Significance for all pairwise comparisons (diet, genotype and sex) using log rank test.Table S3 Z-scores of top 100 genes altered by CR and sorted against SIRT1−/− mice.Table S4 List of genes affected by CR in a SIRT1-independent manner.Table S5 RT-qPCR validation of genes affected by CR in a SIRT1-independent manner.Table S6 Pathologies and abnormalities in old mice (> 24 months).Table S7 RT-qPCR validation of microarray data.Table S8 Primer sequences used for quantitative PCR analysis

Paper: PMC3907112
